Paper: PMC11671534
Gene lists read by software from the paper's tables and supplementary files (Rummagene). Names were converted to human gene symbols, whatever the organism studied; row order is not kept.

Column: 12276_2024_1356_MOESM3_ESM.xls-Fig_S7a-Unnamed_3
Genes (141): SMPD1 POLR3GL GCLM HSD17B7 HSPA1A LIPG EFCAB11 TLR3 SLC25A20 KAZALD1 ME1 H1-10 CCDC167 SIPA1L2 GCA EPHX1 IL23A SGK3 CAB39L EAF2 RND1 NBDY CLDND2 ACSL3 TXNDC15 ZFYVE1 GPATCH11 BICDL1 PHTF1 HRG HPF1 ARL15 CHAC1 DNAJB4 INSIG1 POU2AF3 HSPA4L HSPA1B SMIM14 HSD17B11 BCL2A1 FTL ALAS1 TMEM14A IFI44 IDI1 ID3 TECR IDH1 MAP2K5 VGF CYP39A1 FBXO16 ETV1 AAMDC SRXN1 ARMC5 ELF3 ABCG1 ELMOD2 ANG CXCL3 PRSS16 GNG2 AGA DDX60 MSMO1 PRKACB DHRS2 BPGM ODAD1 ATF7IP2 NKX6-1 SAXO2 AP4B1 LRG1 USP18 AZI2 PEG10 PNPLA8 CLU FDPS VLDLR OSGIN1 MGST2 TUSC3 TMED7-TICAM2 LMCD1 NRGN TMEM154 SLC67A2 MBD4 SCD HMOX1 GPR137B MVK MPPE1 TRIM2 IMPA1 PIR RAB4B G6PD TUBB3 SERTAD1 GMPR STX11 TRIM62 LRRC28 TTC22 EPN3 EGR1 CSF3 CALCB APLP1 DECR1 DUSP15 ABHD3 GORAB SQSTM1 LCN2 SEC24D ALDOC NGFR IFI27L1 MEF2C COPG1 AKR1C1 EIF1B RRAGD CENPK FOS NUCB2 DHCR7 PNRC1 ICAM1 BCL6 IL17C SPRR2D TM7SF2 KIZ SLC9A9

Column: 12276_2024_1356_MOESM3_ESM.xls-Fig_S7a-Unnamed_8
Genes (510): CEP250 TRIO IFRD2 FA2H NHERF2 BAIAP2L2 PORCN TM4SF1 ADAP1 PWP2 IL24 TNS4 ALDH1A3 LETM2 KRT80 KIAA1549L MELTF RAC3 NPTX1 H4C16 COL7A1 GRPR ZMIZ2 CCN1 LAMA3 PALD1 DIS3L GOLGA3 PLAC8 MB ANXA8L1 KCNJ15 PPM1F DNAJC25-GNG10 RTL10 NPAS2 MME PTX3 TGFA SHISA2 POU2F2 TCIM CITED2 SYT15 CBX5 ITGA6 SCG5 STC1 GDA MBTD1 GJB3 ANO1 PLCD3 KRT86 MAFK SLC7A6 IL7R SEC14L1 KCTD4 JAG2 MICAL2 SYNE3 ITPK1 JPH1 MTSS2 LTBP2 RASAL2 SPTBN1 PDLIM5 PRAG1 NEK6 DFFA SH2D2A ANXA3 MTCL1 DSP RBMS1 LTA CEACAM6 ANXA8 DDX51 PALM2AKAP2 SNN FBLIM1 ENGASE FBF1 MYC RGS7 AMIGO2 UTP20 ADORA2B VIPR1 UHRF1 MPZL2 MAML2 NOG UGCG KIRREL1 BACH1 NAA25 TGFB2 ADRB2 SYTL3 PLCXD2 GCDH LRRC8A LIMCH1 MET TNFAIP3 TEAD1 MYO1E RAPGEF5 SLC39A10 FUOM ABL2 NFIC TET3 DOT1L SLC45A1 CX3CL1 ESM1 ARMC6 SLC29A1 OPLAH PRSS23 GAL ETS1 ANKRD1 SCARF1 PLLP EPPK1 TPCN1 PLAT TNFRSF6B SCEL EXPH5 GCOM1 ARHGAP30 EPAS1 PDLIM2 SIPA1L3 P2RY2 AGO2 ARHGAP35 ST6GALNAC5 LAMC2 SPARC GREP1 INHBA CIMAP1B RTEL1 EMP1 SDC1 POLR1A UBE2H CORO1C POP1 CARD10 MROH6 IZUMO4 B4GALT5 AKAP1 DIPK1B AMOTL2 UAP1 PITPNM3 ARHGEF28 SNAI2 F2R WDR90 SUSD3 NAV2 DKK1 SH3PXD2A ST3GAL4 PHLDB2 SLC12A8 RND3 AJUBA TGM2 WDFY1 IGFL1 TNFSF15 FAM171A1 ADGRL1 GAREM2 ERRFI1 MACF1 MMRN2 GADD45B SLC4A2 ECE1 ADAM10 SLC20A2 CD44 SERPINB2 DDAH1 ARL4C EARS2 CATSPER2 SH3BP2 CCL22 SLC19A1 NBL1 TNC KCNQ2 CLUH SH2D5 CACNG6 CACNB1 LMO7 ACTN4 TBC1D8 GJB4 IFFO2 CGN DENND3 DCBLD2 ANKRD36C HIC1 PTP4A3 TMEM45B SH3BP4 FTSJ1 CD177 LYPD5 RNF169 EDN1 PDE4DIP KRT7 UQCC1 ITGBL1 FSTL3 KCTD7 DDX18 ATP8B1 USP31 ITGA2 SOX9 SCX TMEM171 NF2 WWC1 KRT23 POLR1G ZC3H7B SLC38A2 FLNB LTB PADI1 ZNF460 KRTAP2-3 RASA3 TRAP1 CPNE7 UBIAD1 KRT34 S100A2 TNS3 BMAL2 OSBP2 UCN2 SNAPC1 DCLK1 SAMD4A IGFBP4 GPR176 RCAN1 PRKAR1B PRTG B4GALT2 F3 CNST KCNQ4 LY6D GPRC5A NFATC2 TRAM2 ZBED2 LUZP1 IDUA HS3ST1 KRT6A KREMEN2 GAS6 CAPN12 NTN4 DGKD F2RL1 MMP1 DOCK4 THBS1 MCC MGLL PODXL TNFSF18 NBEAL1 FZR1 CTC1 PTPRF NUDT6 MLXIP RASSF3 MGP NTMT1 OSBPL2 PPL IL6 NOP9 WNT7B CCL28 EPS8L1 LONRF3 IL1B IL33R AIF1L MTUS1 TBC1D2 THBD RPTOR DLC1 ANTKMT KRT81 SEMA3C PRKCE GALNT9 GTPBP1 COL4A1 NEDD4L MST1R CDK6 STMN3 KISS1 DHX33 UBE2G2 KIFC3 HMGA2 PTBP3 CFD CD59 FGD6 CYBRD1 LARP4 LIFR MINDY2 ITPR3 AFG2A SEMA3A PTPRK RAP1GAP2 PGGHG FOXK1 RAB3IL1 HKDC1 EPS8L2 SEMA7A MACC1 KRT20 INSYN2B PAQR5 MBNL2 CA12 SLC38A1 SAV1 LMTK1 AKR1C2 RALGDS PLD6 PDCD1LG2 PSG4 CD22 SLC37A2 PARD6B ADGRF1 DENND4B SH3TC2 PTK6 SMG1 ABCA2 RBMS2 EGFR AXL SLC25A15 MOK HPDL HDAC9 ARHGAP23 LPCAT1 CTPS1 KLF15 CALB1 TSPAN1 MAD1L1 PADI2 SPRR3 SPEN PLXNA1 NEURL2 CCDC9B FAM131C ARHGAP18 COL16A1 ST6GALNAC6 S100A3 OBSCN DOCK9 NR1D2 ATP13A3 RHOB CERT1 KBTBD8 SYT7 NR3C1 SASH1 KIF1C BIK LY6K BCAR3 FMNL2 ADGRG6 SRGAP1 CBARP SYNJ2 GRAMD4 MYZAP TFAP4 TRAF7 RXRA PKD1L2 KRT17 PLCH2 CDH5 EEIG1 KLF6 LRPPRC MEGF6 GGT5 ZFP36L1 PDP1 ARFRP1 CHML ZNF324B TFF2 ABCC3 EVI2A TTLL12 TNFRSF21 SNRK SLC4A7 PIK3CD STC2 CCDC85C AKAP12 IL1A UPK3B IL1RAPL1 MUC5AC HLA-DRA SSH1 MIEF2 UNC5A SLC35F3 PICK1 SEMA3F ARHGAP29 TRA2A CRIM1 WDR3 NSD2 PUM2 DLG1 ME3 SPOCD1 TM4SF18 PLEKHA7 KANTR HSPG2 FBXL16 PHACTR3 SGK1 FRMD6 LIMA1 ACTL8 CAV1 ROR1 FPGS NMT2 PADI3 FBRSL1 IGF2BP2 PRKCA G3BP1 KCNN4 CES3 FLCN MYSM1 FSCN2 RAD51B ADAMTS6 ZDHHC8 CD274 TNFSF8 SORD TXNRD2 CBLC ADAMTSL4 DDI2 CMIP MYOF ZNF106

Column: 12276_2024_1356_MOESM3_ESM.xls-Fig_S7a-Unnamed_14
Genes (346): NUDT9 MAP3K4 ZNF45 SIPA1L2 EIF4EBP2 SLC41A2 PDSS2 NUTM2D OSBPL6 FEM1B ARHGEF40 KRABD5 PRKG2 PNPLA8 SCOC TMEM184C TRIM68 ALPK1 CYP39A1 PLCE1 RAB2B FAM161A STX11 SKAP2 PJA1 LANCL1 SQSTM1 TNFAIP2 CLU AMH MINPP1 SNX10 CDKN2C CDC6 AGA TRIM62 ADM5 BCL6 ARAP2 GSKIP CAT MFAP3 POLA1 SAMD8 CILK1 IL6ST DAPP1 CCND3 KCNS3 GZF1 PARP14 FAM114A2 ROBO4 ATG4A BRD2 MED17 CAPN5 ZNF800 B4GALT4 TNFRSF9 MYO6 ICAM1 PPM1K ARHGEF26 PARP8 SLC25A4 FKRP CLSPN PGGT1B EPHA10 POLR3GL ZNF616 NIPAL2 EGR2 EFCAB7 WLS TTC22 MBOAT1 TMED7-TICAM2 TMEM14A DCUN1D3 MEIS2 ZBED8 RGMB GORAB DNAJB4 SPRR2D TAF1C IFI27L1 TET2 TECPR2 TBC1D5 HERPUD1 MAN1A1 SMIM14 LYSMD3 CXCL2 TSPYL2 TNRC6A KIAA1217 MID2 OSGIN1 PREPL CTDSPL ZNF776 FRMD4B PHF8 HELLS SLC25A20 LAMP3 PLAGL2 ARMC5 LMCD1 SRXN1 RAPGEF2 KIAA0040 NEK7 GCH1 TTC14 MCM9 RNF25 SLC29A3 CCNE2 PLPP3 TM7SF3 ZNF224 ZNF620 ENDOD1 FAM111A TMCC1 TRIM38 SHLD3 METTL14 ATF3 SPRED1 SEC24D EPDR1 MAN1A2 CAMP ASB3 NGFR CXCL3 SLC25A12 PDCD4 CDC14A DMPK NAB1 PTPN4 PEX11A MFSD6 RNASEL MED23 ENPP4 TMEM263 RASIP1 SLC33A1 FOS ZNF225 MAPRE2 HPF1 ZRANB2 NHSL1 VGF GCA CALCOCO1 TMEM154 PLEKHA3 ELMOD2 TMEM209 TLNRD1 TRIM33 MCTP1 RND1 ZNF175 TSLIG3A OSGIN2 EP300 NCOA1 ETV1 RIGI CCPG1 UFL1 RELL1 SLC52A3 ARL15 TRAPPC10 RWDD2A CEP19 SESN2 PLAG1 PRSS16 CDK12 APPL2 CEP112 GCLC UBXN2B BCL2A1 SGPP2 SLFN5 ATF7IP2 ZNF697 BTN3A1 PIP4P2 ANKRD18A WSB1 BCL2L11 PPIP5K2 ATXN7 IL17C ICA1 CARMIL1 CLN5 PHF21A NFKBIZ TLR3 TMTC2 TCF19 GRHL2 LCN2 MC1R NBPF1 RRM2 CD83 ATF5 SEC23A KREMEN1 CYP20A1 PHTF1 JAK2 TRAM1L1 SLC25A46 TCAF1 SYNE2 TIGAR ARHGEF11 KLHL28 ZNF530 ZNF24 DDX5 TRIP11 KPNA5 TMEM140 ARMC9 CROT IMPA1 TNIP3 ZNF575 SACK1B NEO1 CHAC1 RBL1 ID3 CARD8 STAM2 CNNM4 TBC1D8B TUSC3 GNG2 EFCAB11 FZD6 EPN3 SLC25A27 CPEB4 SOX15 ANKRD49 TRIM23 ETNK1 PRKCQ GPATCH11 GBP3 SRSF5 LRP12 SMAD5 ZBTB10 EXTL2 ZNF112 HSPA4L NUCB2 FAM111B DNAJC24 BPGM WASHC5 ALDH5A1 CENPO TRDMT1 RAB27A VPS45 SLC1A4 CCDC77 SNX4 IMMP1L TRIM36 MANEA IDS RRM2B MILR1 SERTAD1 CENPK MPPE1 RAPH1 LGALS8 GPR137B FAM114A1 NIBAN1 VPS8 LRG1 TRIQK CALCB ZC2HC1A VLDLR KIZ LRRC37B TLK1 FBXL17 MIA3 BICDL1 SGMS2 CALCRL SLC35A5 TMEM87B GBP1 MEF2C TLR6 TPK1 SUCO TTC32 EGR1 MAPK1IP1L SLC67A2 SAMD9L BCAP29 SRPX2 FCHSD1 GRHL1 DHRS2 ZNF619 STYK1 CEP97 RAP2C PRKACB SERPINB8 MFSD1 RBM12 IFT56 PCTP DDX60

Column: 12276_2024_1356_MOESM3_ESM.xls-Fig_S7a-Unnamed_19
Genes (202): UGCG SPOCD1 PRSS8 GJB4 CFD IL32 KISS1 RTEL1 CIMAP1B SULT2B1 TFF2 HKDC1 NEDD4L TFAP4 ITGB4 KREMEN2 MB HYAL1 ARHGAP30 ACP7 FCHO1 PLLP KCTD4 ANKRD1 NFATC4 KRT81 TM4SF1 GAL SOX9 IGFBP4 PAEP PTP4A3 KRT34 MAD1L1 ANXA8L1 FUOM NPTX1 TMEM92 ALDH1A3 KRT20 KRT13 PADI3 NUPR1 MST1R FRMD6 IL11 RAB3IL1 ME3 EDN1 SUSD3 TCN1 TNFSF18 STC1 DKK1 CACNG6 IL24 FA2H SEMA3A TSPAN1 CDKN1C JAG2 LTB SNAI2 RBMS2 ST6GALNAC5 ARL4C ARHGAP18 PLD6 CACNB1 UNC5A CXCR5 CD74 FSTL3 UQCC1 AKR1C2 LAMA3 MPZL2 FASN KRT80 NOG BCAR3 GDA VIPR1 CTXN1 FAM131C SHISA2 TMEM45B SERPINB2 CX3CL1 SPINK2 TNFRSF21 PRSS3 ADAP1 CBLC MME SPARC PLAC8 PDXK ZBED2 GJB3 KRT86 ADRB2 IFITM1 TCIM OSBP2 SEMA3F SEMA7A CDH5 TMEM141 DMBT1 NEURL1 KRT6A INHBA ADAMTS6 UCN2 IL1B DENND1A PTK6 HLA-DRB1 PTGER1 CMTM7 MACC1 PRSS23 FGFBP1 IL6 MMP1 KRT7 AKR1B10 SCG5 LYPD2 SH3TC2 UPK3B SEMA3B TBC1D2 TNFRSF6B MOSMO ADGRF1 MTUS1 BAIAP2L2 HPDL KRT18 S100A2 CDH3 LAPTM5 GJB5 COL7A1 SCEL FLNB FXYD3 HS3ST1 PHLDB2 ARHGAP29 TM4SF18 CAPN12 ANXA8 TGFB2 KCNQ2 MTSS2 CCL22 RORC CAV1 MYZAP F3 KRTAP2-3 NOS3 SNAPC1 PADI2 TFF1 PORCN THBD CALB1 NHERF2 AKAP12 PLAT MROH6 LY6D ARFRP1 LY6K MMP10 TNS4 KCNN4 IL7R TXNRD2 DNAAF3 KCNJ15 SH2D2A KRT17 SEC14L1 IGFL1 PADI1 IZUMO4 NF2 GPRC5A LRRC8A IL13RA2 GGT5 ANXA3 PODXL KLF15 MGLL LMO7 HOXB6

Column: 12276_2024_1356_MOESM3_ESM.xls-Fig_S7a-Unnamed_25
Genes (25): FDFT1 NFATC4 SCD SLC25A1 H2BC12L LIPG MVK CXCR5 FDPS FASN MVD ABCG1 SPINK2 HSD17B7 IDI1 SREBF1 MT1X FGFBP1 ALDOC DHCR7 TREX1 MSMO1 POLM INSIG1 SULT2B1

Column: 12276_2024_1356_MOESM3_ESM.xls-Fig_S7a-Unnamed_30
Genes (665): ITGAV AKAP12 NECTIN3 CCDC85C ZNF566 SFMBT1 BLTP2 RND3 ZNF646 MFAP3 PLXNA2 ARHGAP35 ATP8B1 PTBP2 SOX15 SP1 PLCXD2 ZNF417 PTGFRN ARL4C UHRF1 ADAMTS6 PRKX MAP3K1 EFCAB13 KLHL8 SIX4 RNF217 CDK12 UNKL BTAF1 TAF4 GPATCH8 N4BP2 PHACTR2 ZFP90 MTCL1 IL7R STC2 MYSM1 CMTM4 GALC USP13 ROR1 MECOM SMG1 MXRA8 FRMD6 ALG11 PTPN14 APC GGA2 SMAD5 LARP1 EHF ERLIN2 ZNF770 AGO2 TET2 ZBED6 TTPAL WWC2 ERC1 ZNF507 AKAP11 ENC1 JPH1 ZNF106 C2CD3 CEP250 SLC39A10 GOLGA4 PAN3 PPIP5K2 ARHGAP21 PHF8 FAM169A ASXL2 RNF111 STK4 PDE12 PASK TSPAN18 ADAM10 SMG7 RBPJ PROSER3 SSH1 ANKRD50 SEMA3C CREBRF NCEH1 SORCS2 DOCK9 SUSD6 SERTAD2 NOTCH2 PRKCE DLG1 OSBPL8 SYDE2 TMTC3 ZNF283 POLR1A MTRR WDR90 SLC19A1 NSD1 MACF1 RAD54L2 KDM6B NCOR1 GNL3L PTAFR CBL GOLGA3 ANO6 ZNF587 SEC23A ANAPC1 SHPRH EPPK1 ABHD2 FKTN MLLT6 ABLIM1 SKIL TBC1D5 MTSS2 PPP6R3 MAPK1 MMS22L NHLRC2 MTF1 ZFHX3 WDR3 TRIP11 UTRN CRIM1 SIK3 MTX3 KPNA5 SNX29 ZNF562 OTUD4 RBM12 DGKD NCR3LG1 SLC26A1 TOPBP1 DHX33 ARID2 SREK1 ARHGAP23 ZNF609 OPA1 FNIP1 RASAL2 SLC26A2 ZNF276 CEP97 PALM2AKAP2 PTCH1 ITSN2 CPD HELZ2 NEDD1 SPIN1 PICK1 LATS1 TNRC6A ARHGAP11A RBM41 KREMEN1 NEK9 CDK6 DIAPH3 NOM1 ALDH1A3 LIMK2 CGN POT1 UBP1 SAMD8 UGT8 NFATC2 CLSPN BCL9L QSER1 ZNF608 IREB2 PUS7L ARID1B NOP9 PLEC NUP153 TNRC18 HIP1 ETS1 IGSF3 CYLD ATP11A LRP12 SPIN3 DDX3X WNK4 MTM1 ATP11B SASH1 EGFR NUDCD3 SPECC1L SLC7A6 CREB1 CAMSAP2 TNFSF18 SETD7 SLFN5 RPS6KA2 TEAD1 LRRC37B TRAF1 SACS RUNX1 KIF1C CCNT1 DICER1 MCM3AP VXN NR1D2 ZCCHC14 BRD4 MAN1A2 LRRC8B PRKAR1A MAP4K5 LIFR RLIM TRIM36 PPFIBP1 SLC5A3 GLS HIPK1 INPPL1 NR2F2 RGPD5 ZNFX1 MYO10 RNF38 RPP14 ATXN1L SLFN12 MAML2 MTMR4 PTAR1 SPTBN1 ARHGEF26 PDCD1LG2 FAN1 MYBL1 MON1B KLHL28 RELL1 SKI SEC24A DSP SMARCC2 PIP4K2A BLTP1 YAP1 GAPVD1 METTL14 UGCG NCOA3 KIF21B YTHDF3 RFX7 XIAP NUP160 SH3BP4 GTF2H3 TASOR2 ZC3H12C AHR FCHSD1 LMTK2 ZC3HAV1L IQANK1 C2CD5 RBMXL1 APPBP2 KAT6A B4GALT5 LRRC37A3 ARID1A SORL1 TNS3 STRN LRRC58 ENAH RAPGEF1 AFF4 TENT4B CDC25A SMARCC1 TMEM39A UTP20 VHL SMC1A JADE2 FAR1 KLHL23 TNKS LTN1 SP4 EVI5 PDZD8 ZNF512B NR3C1 PTBP3 ZC3H7B ATG2B CPT1A TGFBRAP1 SRGAP1 HELLS NRIP1 MED13 SLU7 D2HGDH MYOF ICOSLG CPS1 U2SURP EYA3 REST FCHO2 CELF1 DDX5 HIPK3 SPOPL DDHD2 ENTPD4 MFSD2B FAM120A ASH1L GOLIM4 CHML FOXN3 TRIM25 TBC1D16 MYO9A EMP1 TRAM2 ATG16L1 CRAMP1 ROCK2 MAN2A1 NPTX1 NR2C2 CRACR2A SPAST RC3H1 MAP3K2 ARFGEF2 IL6ST SGPP2 PPM1K SPIRE1 PDIK1L DZIP1L ATP9B SEC23IP RICTOR FRAS1 APOL6 ELK4 THBS1 PAPOLG ZNF142 ZNF460 MC1R ZNF551 KIF20B EPN2 NCOA7 UBASH3B ZNF367 ADGRG6 PHIP CLASP1 MTR KANTR TRIO CLOCK MKLN1 ANKRD33B KBTBD8 RHOBTB3 SULT1C2 KMT2C ATP13A3 SOCS7 ITPR3 WDR43 FLCN QKI NUFIP2 HTT ANKRD52 TBL1XR1 PDPR ANO1 BLTP3A RAB35 NIPA1 SLC25A15 CACUL1 IL1RAPL1 NAV2 SLC4A7 SLK ATRN ZNF772 AGRN METTL2B KMT2D ZNF518A POLQ UHMK1 NIN SMC5 PLAG1 PTPRK DDX60L DCP1A PKN2 TRIM33 MCM4 PIK3CD RAB27A PMS2 MGA WDR36 BAZ2A RFWD3 KIF27 RASA2 AFG2A LCOR STAG2 JMY NSD2 ZNF333 TECPR2 MUC5AC NPLOC4 ARHGEF12 MIB1 ARAP2 GTF2A1 ZKSCAN1 TNFAIP3 SYNCRIP FNDC3B NAA25 GPCPD1 NICN1 KIDINS220 SHROOM3 NFATC3 UBIAD1 RAPGEF5 UBXN7 RASSF3 PIK3R1 BDP1 NFIC SGMS2 UBE2G2 RAB11FIP1 GPATCH2L SLC12A2 FGD6 PPM1F ABL2 RSKR INPP4A TET3 RAPH1 AKAP6 LARP4 GALNT10 PUM2 DIP2B DDX18 HP1BP3 SLC38A1 IPMK TNPO1 GINS4 SEL1L ANKRD42 FAM91A1 ITPRIPL2 XRN1 ATXN7 CD82 TRIP12 TOR1AIP2 DIP2A MINDY2 E2F7 ZNF24 PDE3B HSPG2 SIRPB1 KLHL21 RNF168 RAD51B AGO1 PHLPP2 GRAMD4 ASAP1 SLC38A2 FBXL18 LRPPRC FOXJ3 ZNF217 DLC1 LINS1 CPEB4 CORO1C POLR1B KIRREL1 USP31 GNPTAB GARRE1 LUZP1 PLXNA1 ZFP41 NSD3 ZBTB41 EDEM3 TLK1 CNST NAA15 TUG1 EP300 LPP GBP4 KMT2A ADAR VPS13A PIKFYVE GATAD2A RASSF8 ANKRD12 SIPA1L3 FOXK1 TGFA DENND6A TMEM171 POMK NLRP1 ARHGAP32 XPO4 SETD5 MTCL2 URB2 LONRF3 MSH6 FAM13B SH3RF1 PDPK1 HIVEP2 MYO1E TRIM56 HDAC9 PURA CPNE7 MGAT5 LNPEP CRY2 HIPK2 MIGA1 CERT1 RANBP2 TRAPPC10 GALNT9 SH3PXD2A LY6K MCC NFIX ZBTB21 DDI2 DIP2C NF1 PRRC2C WDR31 PEX26 FBXL8 NIPAL1 FSTL1 MBNL1 OTUD7B SH3BP2 WDR27 CXADR SAMD4A PLEKHH1 FRYL MICAL3 ZNF121 NKTR MED1 TRRAP PBRM1 FYTTD1 REL OGT TRIM44 SETD1B ZBTB38 AP1S3 UBTF TSLIG3A FAM168B AAK1 BCLAF1 JRK DDX6 PUM1 URB1 KLHL11 PRKAR2A SPTY2D1 SBNO1 ZNF451 SLC26A11 HOMER1 ARHGAP5 NBPF26 ACAP2 INHBA SMC2 MTMR10 PRDM16 R3HDM1 PIAS1 ARHGAP29 DNMT1 EDN1 AHCTF1 SAMD9L ZKSCAN8 DCBLD2 FOXRED2 TBCEL SPRN SLX4 PTX3 COBLL1 CPNE8 RBL1
